Source: Rummagene, which extracts columns of genes from supplementary tables. Genes are given as human symbols even where the study used another organism, and not in the table's order.

Genes (62): FOXI1, NR2F1, INSM1, E2F1, MAX, SP1, PBX1, SRY, EBF1, NFIL3, CTCF, NR3C1, JUN, TEAD1, NFATC2, TFAP2A, RUNX1, FOXA1, FOXD1, NFKB1, MEF2A, FOXO3, NR4A2, ESR1, TBP, HOXA5, HNF1A, ELF5, CREB1, NHLH1, HNF1B, ESR2, TBXT, HIF1A, TP53, GABPA, SPI1, PLAG1, ARID3A, ELK1, PPARG, HLF, FOXL1, NFYA, FEV, BRCA1, STAT1, NFE2L2, HINFP, FOXF2, IRF1, NKX3-1, SPIB, GATA3, IRF2, FOXC1, TF, HNF4A, SRF, ELK4, RREB1, REST
Column: 41598_2019_56981_MOESM5_ESM.xlsx-LASAGNA-APE1_PPI_Top10_pval-Top10_results_summary
Caption: presence of enriched putative binding sites for more than a hundred TFs (Supplementary Table **S5**)  Supplementary Table S5

Genes (20): IDE, HNRNPK, SETD7, XRCC6, CUL1, SMYD2, PRKN, DDB1, TRIM28, PRKDC, TCF21, PTP4A3, TERF2, ACTL6A, HDAC2, KDM1A, XRCC5, YBX1, PPP1CB, PRKCD
Column: 41598_2019_56981_MOESM7_ESM.docx-0-Top1
Caption: respectively. For TCGA abbreviations, see Supplementary Table S6; for all the references Supplementary Table **S7**  Supplementary Table S7

Genes (434): SAMM50, FASN, HADH, LIG3, SERPINH1, EIF2S3, DDX6, HNRNPU, NIF3L1, GTF2I, FLOT2, SSR4, IMPDH2, CYC1, CLIC3, PGRMC2, VAPA, PA2G4, HPRT1, CCT3, DARS1, RPS13, ERP44, TPTEP2-CSNK1E, ST13, ABHD10, RCL1, TPT1, FKBP4, SEPTIN11, CLIC4, SNRPB2, ATP1A1, KRT8, TRIM28, PFN2, GNAS, PSME1, NDUFV1, MTCH2, PSME3, RPL11, YWHAB, CDSN, DCTN2, APOA1, PMPCA, LRPPRC, TOMM40, FUBP1, PPP1CB, CCT8, PSMB6, BCCIP, VAPB, TUFM, RALA, DNAJA1, TUBB6, TRA2B, FH, SLC25A6, RCN1, ZG16B, RTRAF, MCM7, YARS1, ATIC, RPA1, ANXA4, BCAP31, HSPD1, HNRNPH2, CKAP4, RAB3C, EIF3M, EIF3L, RPS3A, SLC25A3, MAT2A, DDB1, PGLS, LTA4H, KRTAP13-2, GAR1, GFAP, BZW1, RAB10, KRT12, SERPINA1, PCBP2, STMN1, PPP2CB, PHGDH, RFC3, AHSA1, SRP14, ILF3, PAAF1, SFPQ, EMD, AIMP1, PTGES3L-AARSD1, UCK2, GSTO1, KARS1, ATL3, KRT73, SERPINB5, KRT86, PACSIN3, PPA1, DUT, TUBA1B, UQCRC2, TRIM21, CKB, NQO1, PGD, EIF3E, TAB3, HSD17B10, CACYBP, HEXA, NACA, SLC2A1, LGALS3, DRG1, RTCB, XRCC1, GNAI1, SUGT1, EIF3G, NAXE, ATXN10, HNRNPF, NIT2, ALDH1B1, RAP1B, SPTBN1, CDKN2A, CYCS, SUCLG2, MTAP, SRSF6, PSMD4, PSMD12, ACTR1A, SRPRB, CALR, RPS4X, ILF2, EIF4B, FUS, TPM1, ALYREF, NUCLEOLIN, ETFA, GGH, ACTB, KRTAP13-4, EIF2S1, ELAVL1, GNB1, TPM2, RPSA, GRWD1, RRAS, ALDH2, DLD, HMGB2, ALDH3A2, CAP1, TCEA1, RAB35, SNRPA1, DPP7, PZP, SEPTIN7, IGL, PDIA4, MYL6, TRIP13, GSPT2, RPL4, ARCN1, UMPS, PSMC2, ACTR2, HADHB, FEN1, LAP3, PFDN2, KPLCE, MAP2K1, CLU, PSMA1, RAN, PLIN3, STK38, RPLP0, POLR1C, TF, PPP2R2A, ECH1, SOD1, ECHS1, SBDS, PRDX3, RPS10, RPL23, CS, COPE, RPL13, DYNC1H1, ACTBL2, CPOX, FLNB, VPS26A, LASP1, PSPH, MAPRE1, PSMC3, NUP37, HSPBP1, RBMX, H2AC4, ARPC1B, GNAO1, CCT4, CDC37, VASP, PSMC6, RCC2, TCP1, NUDT21, DDX39B, TXNL1, GLO1, ERH, LACTB, RARS1, RFC2, PCMT1, ACOT7, PHB1, ACTR3, SORD, PON2, APMAP, ACTL6A, EXOSC6, RCN2, HNRNPM, DDX39A, WDR5, LAMP2, RTN3, NPM1, PPIB, UGDH, RDX, NAP1L1, ERP29, CBR1, COL1A2, XRCC6, ATP1B3, EIF3J, CSNK2A1, SNRPA, SKIC8, RHOA, ACAA2, KYNU, NADK2, OXCT1, CHCHD3, EXOSC4, HNRNPA3, KRT79, CRYZ, SMS, CNP, PHB2, H3C4, OAT, COPS2, CTSZ, SLC16A1, PRPS2, RBBP7, MCM4, PABPC1, LARS1, HNRNPC, PRPSAP1, NUDC, HDAC2, ETF1, ACTG1, EPHX1, PSMC1, HMGB1, HP, EIF3I, SLC1A5, PTPA, SDHB, ERLIN2, DAP3, WDR1, EEF1A2, PAICS, ARHGDIA, PRKDC, TWF1, RPS14, PSMD14, ACTA2, KRT75, TUBB3, NASP, STOM, UBE2K, RAC1, KRT31, WARS1, FLOT1, RACK1, TXNRD1, AK2, PDHA1, IGK, IGLL5, TLN1, CAVIN1, TRNT1, TUBAL3, EIF5A, PSMC4, PRKAR1A, CBX3, EIF4A3, RAB11B, ETFB, ATP5F1C, COPS4, SNRPB, HNRNPA1, AHCY, DNAJB11, GSTM1, EEF1G, PSMD6, CORO1C, GNAI3, PRKAR2A, ARPC2, FN1, LRRC59, IDH3B, CSTF1, PPP2R1A, HARS1, GPC1, PAFAH1B1, AKR1C1, SERBP1, YWHAH, IQGAP1, NME1, DBT, UQCRC1, UGP2, RPS3, VIM, KPNA2, CMBL, PDXK, SPTAN1, DSC3, EIF5, PSMD5, EIF3F, LMAN1, HNRNPDL, SMU1, NAP1L4, CCT2, ANP32E, RPL10A, ADSS2, PTBP1, SYNCRIP, EIF4A1, XPO1, AKR1B1, HPDL, DCD, UCHL5, PSMC5, HNRNPK, TSN, SHMT2, ACTC1, OGDH, RPL7, RPLP1, RCC1, TIMM44, GRSF1, VDAC1, ACAT1, OTUB1, ZC3HAV1, CLIC1, VAT1, CRTAP, RTN4, PRPS1, KRT6C, SCGB1D2, PRMT1, PCBP1, PSMD2, PRPF19, PYGL, MRPL38, RPL12, CD55, IDH1, EXOSC2, LRRC15
Column: 41598_2019_56981_MOESM2_ESM.xlsx-ProteinONLY_WT_SortedGene-Gene
Caption: from the above-mentioned whole-cell lysate and corresponding subcellular fractions (Supplementary Table S1 and Table **S2**)  Supplementary Table S2

Genes (7): PRKCD, PRKN, XRCC6, YBX1, DDB1, SMYD2, SETD7
Column: 41598_2019_Article_56981.nxml--Top1
Caption: detail, an upstream regulators analysis was performed using the TRANSPATH tool within the geneXplain 4.**1**  APE1-PPI bad prognostic signatures top regulators analysisTERF2YBX1XRCC6XRCC5CUL1TCF21IDETRIM28HNRNPK

Genes (8): HDAC2, XRCC5, PPP1CB, PRKDC, KDM1A, XRCC6, PTP4A3, ACTL6A
Column: 41598_2019_Article_56981.nxml--Top2

Genes (9): XRCC6, HNRNPK, IDE, XRCC5, TCF21, TERF2, TRIM28, YBX1, CUL1
Column: 41598_2019_Article_56981.nxml--Top3

Genes (959): KRT16, CLIC1, DYNLRB1, RAP2A, SNRPB, FKBP4, PSME3, PRPF19, ATP6V1A, YWHAG, DNAJB11, TXNL1, AZGP1, PROCR, DDX39B, PSMB4, NME1, HADH, PGLS, LIG3, DDOST, CSTA, PCNA, CMBL, PAICS, PSAT1, SPINK5, KRTAP11-1, RPS20, LMAN1, SRSF7, HMGB1, SDHB, HLA-A, MRPS23, DDX17, ACAT1, RPS11, ACTR2, IVNS1ABP, TUBA1A, GID8, BCAP31, PRPS1, FTH1, GGCT, ECM1, PHB2, KRT83, PUF60, HSPH1, EEF1B2, BOLA2, CCT6A, G3BP2, PLG, APEH, KRT18, S100A8, HSPA1B, CAP1, ACTB, DLST, PRMT5, ACTN1, PLEC, HNRNPU, PSMD5, PSMD14, PDIA6, PSMA5, DDX6, PDIA4, PRDX1, RPS13, RTCB, BPIFB1, CLIC3, EIF3F, STK38L, CBX3, KRT80, PFDN2, SPTAN1, H3C4, MRPS27, TPD52L2, HEXA, CAPRIN1, HSPA8, TGM3, VAT1, EIF2S3, NPM1, GNAI1, TUBAL3, ACTC1, ERH, SRSF6, WDR5, RAB14, TUBB, ACAA2, HMGB2, RAB11B, RPLP2, YBX3, PARK7, TRNT1, ACTR1A, GC, LDHA, KRT6C, VAPA, S100A2, RAB5A, RAP1B, CALHM4, VIM, SOD1, CLIC4, KRT17, TPM4, RAB7A, MRPL38, KARS1, EEF1A2, IMPDH2, DUT, DAP3, PIGR, KRT35, PSMA7, PPM1A, KRT31, PKP1, RTN4, CLNS1A, GNB1, ARPC1B, FMR1, APOA1, CLTC, GSN, ERLIN2, KRT76, KRT23, ANXA5, KRT32, YWHAB, IGF2BP3, MAP3K7, PAAF1, GAPDH, RPL10A, EIF2S1, PEBP1, PSMC5, PPP2CB, RAC1, RTRAF, MTAP, YBX1, ITGB1, EXOSC2, NDUFV1, PSMD3, PFKFB3, SERPINH1, KRT38, AKR1C1, ATXN10, SLC3A2, VAPB, RPS28, DRG1, SPRR2G, PRKACA, OAT, AHNAK, S100A9, PYGB, PTGES3L-AARSD1, PSMD2, COPS4, PLOD1, EIF4E, ANP32B, KRT7, DDX39A, UQCRC2, CCT7, HNRNPA0, KRT25, HNRNPH2, HPRT1, ATL3, GDA, ALDOA, DSC1, TAF15, ARF4, MPO, SLC2A1, ZC3HAV1, RPS15A, SFPQ, ATIC, CAPZA2, LAMP1, SRSF3, PDXK, LTA4H, GNAI3, FSCN1, KHDRBS1, TAGLN2, UQCRC1, ATP5F1C, PRKCSH, RPSA, SNRPE, LACTB, KRT28, KRT6B, YWHAZ, HADHB, WDR77, EIF3B, PSMC6, HNRNPDL, EIF4A1, LGALS1, ALB, PPIB, PITHD1, LASP1, PRSS3, PRPF31, RPA1, EIF3M, ETF1, AHSA1, RPL11, AKR1B1, IDH1, GSTO1, SBDS, NONO, KRT78, SDR9C7, SLC16A3, KRT27, TMPO, EIF4A3, RAB10, ALDH7A1, EIF3G, PSMD12, CCT5, NIF3L1, RFC2, DDX3X, HRNR, HSPA5, COPS2, KRT10, PDHA1, ITIH2, LMNA, NAXE, KPRP, HSPA9, HNRNPL, HDAC1, WDR1, PZP, MSN, RBMX, KRTAP9-3, TPM1, PAFAH1B1, DLAT, CTTN, HNRNPD, EFTUD2, PARP1, CNP, PTPA, PABPC4, CASP14, ARG1, RPN1, PNP, ATP5MG, CCT3, DYNC1I2, PPP1CA, COLGALT1, PSMD1, PSMC3, IGK, CHERP, ZYX, G3BP1, RAB6A, RPS18, SCGB1D2, MAP2K1, CSNK2A1, ECHS1, HSP90AB1, CANX, RNH1, KYNU, FLNA, SPIN1, HSPA2, SUGT1, ST13, RPL7, NUCB1, SPIN3, ACTA2, LYG2, SERPINA12, KRT6A, POTEE, TUBB3, PA2G4, FUS, SLC7A5, GSTM1, XRCC1, PRDX3, PSMD6, RPS10, TCEA1, SUPT16H, ETFA, ATP5F1A, IQGAP1, CCT4, RPL12, IGF2BP1, RAB5C, NCCRP1, PHF5A, PKM, STRAP, PGAM1, PSMB3, SNRNP200, PSPH, RARS1, HNRNPK, MOB2, RHOA, RCN2, CTSD, CST6, SRSF10, DBT, SMS, A2ML1, FXR2, HNRNPF, S100A16, RPLP0, AMY1A, GNAS, TSN, ATP1B3, PSMA4, A2M, LRPPRC, RBM17, SNRPA1, ALDH2, ANKFY1, KRTAP2-3, ESYT1, KPNA2, EIF5, PRKAR1A, H1-5, ETFB, DSG4, RTN3, MYH14, DPP7, RUVBL2, COPE, ODR4, EIF3I, PRMT1, PRPS2, MCAM, TRA2B, KRT73, H2AC4, ABHD10, SNRPD3, SERBP1, LYZ, PCBP1, ANXA3, NACA, PPP2R2A, GPI, PPIA, RPS5, KRTAP19-5, NQO1, ELAVL1, MATR3, P4HB, APMAP, CDSN, KRTAP13-4, RAB2A, SF3A3, HNRNPAB, GPC1, MYO1C, PAIP1, FLG, SSBP1, FLG2, PRDX6, RPL4, HEXB, EXOSC6, PSMD4, NUCLEOLIN, PLS3, VSIG8, GRSF1, CHCHD3, GOT2, CRYZ, LARP1, YARS1, ALYREF, MRPL19, CTNNB1, MYL12A, TUBA1B, TRAP1, STK38, CKAP4, AK2, OXCT1, PON2, RPS3, STOM, ALCAM, KRTAP4-3, KRT33A, HBB, POF1B, CFL1, PCYOX1, PFN1, EEF1D, ALDH9A1, GSTM3, DCTN2, KRTAP24-1, ERP29, TUBA4A, SF3B1, HSPB1, LCN2, TUBB4A, KRTAP4-11, SNRPB2, S100A14, LCN1, NUDC, UGDH, LDHB, RPL13, PSMC2, LTF, CST1, KRT15, OBI1, LRRC59, PPP2R1A, PSMB6, KLHL22, ILF3, SHMT2, MYH6, ENO1, CFL2, PRSS1, GDI2, DHX15, EEF1A1, LIMA1, PHGDH, TRIM28, TPT1, RPS19, PSMB1, SERPINA1, PPA1, CALR, RBBP4, EIF3L, CPSF6, MRPL39, COPRS, IPO8, NUP37, EIF3E, RCN1, YWHAH, KRT77, SEPTIN11, HNRNPUL2, GLO1, GNAO1, PRPSAP1, CORO1C, ALDH1B1, HSPA1A, ACOT7, RCC1, KRT3, EEF2, PTS, BASP1, CAVIN1, RAB11A, LARS1, CYC1, YWHAQ, SERPINB5, SLC25A5, HAL, RPS16, CS, TAB2, LMNB1, UPF1, NASP, PSMA3, SSB, SERPINC1, RAB8A, ANXA4, RPS3A, RRAS, PABPC1, EPPK1, UCHL5, PSMA1, APOD, SLC1A5, ATP5F1B, ROCK1, SLC25A3, CAPNS2, SSRP1, ALOX12B, SPINDOC, PGD, NADK2, KRTAP13-2, HPDL, HNRNPH1, MIF, CDA, NIT2, HNRNPC, KRT9, ALDH3A2, XRCC6, DHX30, GLUD1, EFHD1, HNRNPA1, FLOT2, GAR1, CTSC, ANXA2, HNRNPA3, WARS1, EPHX1, ACTL6A, SLIRP, SNRPA, PIP, KRTAP4-4, TAB3, KRTAP3-1, LAP3, KRT24, HSD17B10, KRTAP2-2, XRN2, C5, CTSB, DYNC1H1, SMU1, BLMH, SAMM50, HNRNPR, MCM4, PCMT1, DARS1, ACP3, KRT85, NUDT21, CLU, TALDO1, PSMA6, RPL30, H2BC18, SF3B2, DDX1, TUFM, STIP1, TRIP13, MYH9, CAT, EHD2, CSTF1, BZW1, KRT5, ACTG1, ILF2, DLD, NPEPPS, PSME1, KRT14, PSPC1, DNAJA1, EIF4B, KRT1, S100A7, CAPZB, RDX, HSP90B1, S100A11, CALM2, KRT13, RCL1, CCAR2, HSPA4, PHB1, UBE2K, CYCS, TUBB6, ACTN4, PYGL, SBSN, CPOX, NME1-NME2, PPM1B, PREP, PFN2, PLD3, SNRPD2, ARPC2, ITIH1, SRP9, HTATSF1, PMPCA, TUBB4B, CCT8, SORD, SSR4, HSPBP1, CAPN1, EXOSC4, OGDH, FXR1, SPRR3, TOMM40, KRT40, MYH7, ANP32A, PURA, TXN, ACTR3, TCP1, MRPS22, MDH2, MAT2A, C3, CACYBP, CALML5, TF, HNRNPM, PSMB5, FASN, CALU, QKI, DHX9, KRTAP9-1, YPEL5, ARHGDIA, SELENBP1, H2BC11, EIF6, CALML3, RALA, GNAI2, WTAP, RCC2, TRA2A, ATP5F1D, TKT, GGH, SF3B3, TRIM21, PFKFB2, VDAC2, PLIN3, PSMD11, GSPT2, PKP3, SRPRB, AHCY, JUP, PPIL4, GOT1, KRT86, RPS14, HNRNPA2B1, SKIC8, SERPINB12, C1QBP, FUBP1, LGALS3, GFAP, UGP2, DCD, ZG16B, KRT37, ME1, TPM2, VDAC1, LRRC15, STOML2, POLR1C, KRT79, SET, FABP5, KRTAP13-1, TWF1, USP14, KRT82, TIMM44, PRPSAP2, KRT75, IDH3B, ECH1, PRDX5, BCLAF1, KRT36, FEN1, KRT84, PDCD6, XRCC5, FH, FLOT1, RUVBL1, ACTBL2, THRAP3, RPS4X, PGAM5, GOLGA3, SUCLG2, H1-3, TUBA1C, RPS7, EIF3CL, IVL, PRPF4, RAB3C, PSMC1, PRKDC, GLUL, CRYAB, PTBP1, DDB1, RBBP7, SF3B6, SYNCRIP, CSTB, CTSZ, RACK1, BUB3, TFRC, PSAP, CBR1, GRWD1, MVP, S100A3, IGL, HSD17B4, KRTAP3-3, IDE, PSMB2, DSG1, CRTAP, COL1A2, LGALS7, KRT39, HSP90AA1, WDR26, PURB, SLC16A1, EMD, H4C8, AIMP1, TPTEP2-CSNK1E, MYL6, FLNB, NCBP2, IGLL5, PSMD13, HP, SFN, PFKP, KRT34, RFC3, HSPE1, G6PD, CDC37, KRT12, PDIA3, SF3A2, EEF1G, ATP1A1, KRTAP6-1, PPP1CB, KLK7, CAD, BSG, MT-CO2, BCCIP, RAN, DDX5, RAB35, HDAC2, ANXA1, KRT33B, HSPD1, VDAC3, KRT4, RPS27A, SRP14, VPS26A, MCM7, KRT72, STMN1, XPO1, UBA1, SLC25A6, CCT2, HSPA1L, TLN1, KRTAP20-2, PCBP2, PDHB, DMKN, TXNRD1, PGRMC2, ACAP2, ENO2, EIF4A2, EIF3J, PRKAR2A, FN1, KRT81, KRTAP9-7, ESD, PSMA2, EPRS1, HARS1, TGM1, PRDX2, OTUB1, SPTBN1, SERPINB3, AOC3, KRT2, GSTP1, HBA2, SOD2, DSP, VASP, RPLP1, USP15, KIF11, LAMP2, DUSP14, DSC3, SEPTIN7, TPI1, PGK1, ADSS2, MCM3, LTBP1, SRSF1, KRT71, CAPZA1, PSMC4, UMPS, ERP44, GSDMA, UCK2, KRTAP10-11, SF3A1, MRPS28, TUBB2A, KPNB1, C4A, MDH1, ARCN1, MAPRE1, PACSIN3, RPL23, MAP1B, GTF2I, TXNDC5, CKMT1A, DEFA1, CPA4, SELENOH, EZR, OTUD4, RBM10, HEPHL1, NAP1L1, APEX1, MTCH2, ANP32E, CDKN2A, CD55, CKB, CRABP2, EIF5A, VCL, TARS1, KPLCE, KRT8, H3-3B, HNRNPH3, TPM3, PRDX4, NAP1L4, RPS12
Column: 41598_2019_56981_MOESM1_ESM.xlsx-ProteinIdentification_ALL-Gene; 41598_2019_56981_MOESM1_ESM.xlsx-ProteinId_ALL_sample-Gene
Caption: in APE1-FLAG co-immunoprecipitates from the above-mentioned whole-cell lysate and corresponding subcellular fractions (Supplementary Table **S1**)  Supplementary Table S1

Genes (685): ANXA1, ATIC, AMY1A, HSPE1, ANXA3, PCYOX1, PSMD2, CLIC1, PSMA4, KRT16, PSMC3, PRKCSH, FLNB, IGLL5, HSPB1, CRABP2, PGD, MYL6, RPS27A, PLS3, GOT1, PPA1, EIF5, SOD2, TRAP1, NAP1L1, SOD1, HNRNPF, PLD3, HSPBP1, CLIC4, APOD, UGP2, PRPSAP1, ECH1, RAB7A, ATP5F1B, HSPA9, NPM1, YWHAG, PRKAR2A, FLNA, HSD17B10, EIF4A3, LASP1, CTSZ, SNRPA1, PSME3, RAB10, KRT13, PRDX2, MAPRE1, SMU1, RCC1, PRDX6, PSMD14, DUT, ANP32E, EIF3E, TIMM44, TUBB, PRSS3, PCMT1, ATP1B3, GNAI2, EIF2S3, PSMB2, GSTM1, EIF4A1, HNRNPA3, EIF3F, PHB1, ACAA2, MTAP, SUGT1, EIF2S1, C1QBP, CACYBP, OAT, DDX3X, PGK1, ERLIN2, KRT79, XRCC6, PRDX5, RCC2, MTCH2, KPLCE, LRPPRC, CDC37, RAB14, CALML3, PKP1, POF1B, ALDH2, SHMT2, S100A16, PPP2R2A, SERBP1, KRT72, CPOX, TXN, PEBP1, EXOSC6, SERPINB3, LARS1, PRKDC, GDA, SNRPA, PDHB, BUB3, ALDH1B1, RDX, SNRPB2, CALR, HEXB, MRPL38, PMPCA, HARS1, UMPS, LTA4H, RAP1B, HSPA5, LMAN1, G6PD, MYH14, SRSF1, TF, PHB2, VDAC2, TUBAL3, KPNA2, TUBB3, SCGB1D2, PTPA, KRT6C, CAPZA1, PSPH, PSMB6, CYC1, CPA4, SLC16A3, RAP2A, HP, CBX3, ACTG1, HNRNPDL, HADHB, RAB11A, CLNS1A, ATP5F1C, ACTN1, UBE2K, GRWD1, ECM1, OXCT1, DDX39B, KRT73, BCAP31, RAN, SEPTIN7, LAP3, KRT8, SUCLG2, CAVIN1, ANP32A, PON2, KRT4, TFRC, PAICS, PRDX1, VAPA, SDR9C7, SSBP1, CMBL, PSMC5, KRT1, PSMD11, FLOT2, DDX39A, ACTBL2, HNRNPM, NACA, DSC1, FEN1, SLC1A5, RRAS, PRDX3, ATP1A1, CTSB, CDA, ILF2, CALU, HSPA8, HMGB1, KRT85, CDSN, SDHB, EIF3M, XPO1, BZW1, BSG, CALM2, FASN, NPEPPS, HNRNPA1, MDH2, PRDX4, HPDL, PPP2R1A, UBA1, PRKAR1A, CAP1, VAT1, PSMC6, COPS2, RTN4, VCL, TWF1, EIF4B, KRT18, HADH, CCT8, ARG1, PLIN3, NME1, HNRNPH1, KRT9, RTN3, IDE, HSP90B1, ANXA5, PDIA6, CTSC, GLUD1, RHOA, STRAP, PSMD12, PDHA1, S100A2, FTH1, TXNDC5, RPS3, RPLP0, PDIA4, STOM, UGDH, UQCRC2, UCK2, VAPB, PIP, CKMT1A, KPNB1, PGAM1, ST13, TCP1, MCM4, ACOT7, HPRT1, HNRNPK, JUP, RPN1, SERPINB5, DYNC1H1, SBSN, POTEE, KRT34, RACK1, LAMP2, NQO1, KRT80, HBB, GSTM3, AHCY, AKR1C1, SPTBN1, CAPZB, S100A14, ILF3, RAB6A, GNAI1, CFL1, LMNA, TARS1, SLC25A5, SLC16A1, TXNRD1, PLEC, HSP90AB1, PSMD4, SLC2A1, CDKN2A, CNP, KRT27, PFKP, EEF1G, SF3B3, SRPRB, MAP2K1, KRT2, GOT2, DCD, CAPN1, WARS1, HAL, MYH9, YWHAQ, RCN2, HDAC2, SLC25A3, GGH, SERPINH1, PSMA1, TPI1, PKM, PARK7, CKAP4, SERPINA12, S100A7, HSD17B4, KRT83, NAXE, OTUB1, PGLS, EXOSC4, PFN2, CYCS, ALB, RPSA, GSPT2, S100A8, RFC2, HSPD1, ADSS2, ACTC1, CRYZ, CLTC, DDX6, ENO2, RCN1, ALDH9A1, ALYREF, CLU, ALOX12B, SSR4, A2ML1, RALA, LGALS7, KRT14, RUVBL1, AHNAK, PSMD5, ECHS1, PSMD6, SNRPB, PACSIN3, ACTA2, NME1-NME2, SSB, CORO1C, PABPC1, KRT7, STIP1, ZG16B, RTRAF, SRSF6, KRT6B, KRT33A, EIF3J, ALDH7A1, PSMA5, YWHAH, SFPQ, PHGDH, AKR1B1, ACTL6A, RPS4X, EIF3I, AIMP1, MSN, CLIC3, VDAC3, TOMM40, DARS1, PFN1, KRT86, SLC7A5, PSAT1, CST6, ALDH3A2, PSMB5, TPM4, KRT3, AHSA1, ATP6V1A, DCTN2, EZR, TPT1, RUVBL2, SKIC8, TUBA1C, PTGES3L-AARSD1, ALCAM, KRT40, RBBP7, TKT, KRT75, PPP1CB, FLG, COPS4, GSTO1, RAB5A, AZGP1, RAB2A, USP14, ABHD10, TCEA1, EIF6, GPI, SERPINB12, PSMB3, KRTAP13-2, DLD, CAT, NDUFV1, PYGB, SEPTIN11, CCT2, KRT36, RBBP4, BLMH, UQCRC1, LGALS3, CHCHD3, COPE, YWHAZ, PREP, IMPDH2, DDB1, KRT71, TRIP13, LRRC59, KRT25, EMD, TXNL1, ITGB1, WDR1, TUBA4A, TALDO1, TUBB4B, GTF2I, IQGAP1, TRIM28, HSPA4, AK2, HRNR, RAB35, KYNU, FLG2, ENO1, KRT5, ARPC1B, NUDT21, RPL7, KRT84, NUCLEOLIN, YWHAB, PSMC1, CSTF1, ACTR2, PSMC4, PSMA2, SLC25A6, TRNT1, DLST, PDXK, PSMB1, ARHGDIA, SORD, PRMT1, KRT81, TGM3, KRT17, CBR1, EEF1B2, RARS1, NASP, PGRMC2, APOA1, KRT12, IVL, KRT6A, VDAC1, ACTN4, HNRNPA2B1, VIM, LRRC15, PPP2CB, EEF1A2, ARPC2, SBDS, KRTAP13-4, BCCIP, CSNK2A1, DDOST, PPIA, GDI2, NCCRP1, APEH, CTSD, IGK, GNAI3, PSMA6, P4HB, ACTB, VASP, CCT4, NUP37, GLO1, GNAS, HSPA1A, SLC3A2, EIF5A, KRT28, SRP14, DRG1, NAP1L4, TGM1, HMGB2, EEF1A1, PDIA3, PTBP1, NADK2, KRT35, PRMT5, PSMB4, S100A9, KPRP, IGL, MCM7, KRT31, TUBB6, MYH7, PRPF19, ALDOA, ACAT1, ESD, LDHA, STMN1, TPM2, YARS1, KRT33B, KRT76, LYZ, ATL3, IDH1, LCN2, SMS, SPRR3, RPS14, HEXA, H4C8, CSTA, GSTP1, ATP5F1A, RAB11B, NUDC, ACTR3, ERP44, HNRNPH2, HLA-A, CRTAP, GNB1, SAMM50, ATXN10, ACTR1A, FUBP1, S100A11, EIF3L, KRT23, PA2G4, GGCT, EPHX1, HSP90AA1, EIF4A2, WDR5, PSMA3, PSME1, EEF1D, ERP29, FKBP4, HBA2, IDH3B, CAPNS2, APMAP, LTF, NIF3L1, ACP3, HNRNPD, CSTB, DPP7, RPS11, CD55, PRPS1, FLOT1, CASP14, TLN1, RAC1, VPS26A, KRT77, GLUL, DSG1, KRT78, PAFAH1B1, PCNA, FH, TAGLN2, SET, WDR77, TPD52L2, SPTAN1, CKB, PNP, RAB5C, PYGL, SYNCRIP, RPL10A, LDHB, ETFB, HNRNPU, DNAJB11, ANP32B, PPIB, KRT10, FABP5, PFDN2, SERPINA1, MDH1, ELAVL1, EEF2, GNAO1, PRPS2, APEX1, TPM3, FUS, TUFM, ME1, PAAF1, CALML5, TSN, ANXA2, MYL12A, GSDMA, ANXA4, BASP1, HNRNPAB, KRT24, HNRNPC, ETF1, DNAJA1, EIF3G, RBMX, PSMC2, NIT2, DSP, GRSF1, PCBP1, DSC3, UCHL5, MAT2A, MCAM, CCT3, TUBA1A, ETFA, RAB3C, PCBP2, CS, FSCN1, TRA2B, SFN, TUBB2A, GAPDH, PSMA7, PRSS1, TPM1
Column: 41598_2019_56981_MOESM1_ESM.xlsx-CCE-Gene
Caption: in APE1-FLAG co-immunoprecipitates from the above-mentioned whole-cell lysate and corresponding subcellular fractions (Supplementary Table **S1**)  Supplementary Table S1

Genes (261): ANXA1, EEF2, H4C8, TKT, ANXA5, ATP5F1B, KRT75, POTEE, HBA2, EEF1G, PGK1, KRT7, KRT3, ENO1, S100A3, C3, AZGP1, KRT35, LCN1, KRT33B, ARG1, RNH1, TGM1, AMY1A, KRTAP3-1, CTNNB1, EFHD1, CALML5, KRTAP9-3, POF1B, SERPINB12, FABP5, RPS27A, KRT13, SET, KRT40, KRT33A, HSPA8, ACTG1, KRT18, IGK, ZG16B, RPL11, KRT6B, ALDH2, KRT77, KRT39, TUBA4A, HSD17B4, KRT86, TUBA1A, KRTAP13-1, KRTAP2-3, ATP5F1A, LYG2, SERPINB3, KRT76, DCD, KRT15, HSP90AA1, GGCT, PLD3, A2ML1, KRT9, GSN, BPIFB1, KRT8, KRT17, KRT1, KRT6C, LRRC15, KRT27, HSP90AB1, SERPINA1, TXN, KRT31, DSP, H1-3, KRT36, TRIM21, ACTBL2, GC, H2BC11, CLTC, PKM, KRT14, KRTAP24-1, HSPB1, PSMA6, FLNA, KRT28, PZP, H1-5, VSIG8, TPI1, CAPN1, KLK7, ITIH1, CALHM4, ANXA2, PPIA, PRDX1, KRT5, KRT12, ECM1, KRTAP3-3, APOA1, CSTA, WDR77, KRT85, STK38, KRTAP6-1, HBB, KRT37, DEFA1, SPINK5, C4A, S100A7, KRT23, ALDOA, GSDMA, KRT34, PPIB, DSG1, PCBP1, SCGB1D2, TXNRD1, A2M, ACTN4, APEX1, KRT2, FN1, AOC3, RACK1, KRT73, TUBB4B, TPTEP2-CSNK1E, KRTAP2-2, KRTAP11-1, VIM, MYH7, HEPHL1, FLG2, SPTAN1, NCCRP1, CDSN, KRTAP9-7, LGALS3, MYH6, H3-3B, KRT10, RPSA, TUBB2A, C5, H2BC18, HSPD1, KRTAP4-11, SERPINB5, PKP3, ALOX12B, PIGR, TUBB3, SPRR2G, CKMT1A, KRT78, KRT4, CALML3, DSC1, LMNA, KRT80, ERH, PRDX6, KRTAP20-2, HSPA1A, YWHAZ, EIF4A1, LAP3, PLG, KRT82, PSMB6, KRT24, KRT32, H2AC4, KRTAP4-4, KRT16, KRT81, CASP14, GAPDH, HEXB, PNP, LTF, KRT38, PIP, CTSD, HAL, HRNR, S100A16, KRTAP13-2, PRSS1, KRT83, BLMH, PEBP1, NPM1, ALB, LGALS7, VDAC2, JUP, TGM3, APOD, CALR, KRTAP19-5, DUSP14, HNRNPA1, SELENOH, PROCR, KRTAP4-3, KRT6A, HNRNPH1, TUBA1C, CRYAB, PRSS3, DSG4, MDH2, PKP1, S100A9, CAT, S100A8, MPO, HNRNPK, GLUD1, LYZ, HSPA2, TUBA1B, IGL, NUCLEOLIN, KRT25, GSTP1, CPA4, ITIH2, KRT84, SELENBP1, SERPINC1, RPS3, SERPINA12, KRTAP10-11, KRT79, EEF1A1, HSPA1L, SFN, FLNB, PITHD1, PABPC1, SBSN, PRDX2, KRT72, KRTAP9-1, FSCN1, KRT71, HSPA5, KPRP, DSC3
Column: 41598_2019_56981_MOESM1_ESM.xlsx-NCE-Gene
Caption: in APE1-FLAG co-immunoprecipitates from the above-mentioned whole-cell lysate and corresponding subcellular fractions (Supplementary Table **S1**)  Supplementary Table S1

Genes (603): PPIL4, TGM3, H2AC4, RPS12, G6PD, ACTN4, RPS7, BASP1, RPS10, EIF6, THRAP3, RPLP1, PHB1, NAP1L1, PSMB1, ALB, NCBP2, GSTM3, SLIRP, ESYT1, LTBP1, BSG, PGRMC2, SNRPD2, IGF2BP3, CCT5, VDAC3, TUFM, DSC1, RFC2, LAMP1, PRPSAP2, STRAP, KRT76, ARF4, SNRNP200, GTF2I, KRT84, KRT77, XRCC6, SNRPA1, RPL7, H4C8, VDAC1, RAB11A, PSMB5, VAT1, EIF3F, MAT2A, WTAP, GAR1, EEF2, SYNCRIP, DSG1, KRT35, KHDRBS1, RPS14, MRPL19, TUBB4A, CALU, TXN, SRSF3, PSMC6, SBSN, MYL12A, KRT85, PHB2, KRT34, DSC3, BCLAF1, TWF1, KRT2, SF3B6, KRT7, ANP32A, CBR1, P4HB, STK38, IGK, SERPINB3, ALYREF, SFN, LIG3, HPRT1, SNRPA, DNAJB11, SSR4, EEF1A1, POF1B, PSMB4, PSMA6, ODR4, IGF2BP1, PABPC1, KRT9, MRPS22, ACTBL2, PFKFB3, BCAP31, COL1A2, RTCB, CCT8, PUF60, CTSD, BOLA2, HNRNPA2B1, PFN1, PGAM5, CYC1, IGL, PRDX1, HSPA9, KRT1, TAB2, RARS1, VAPA, PSMB6, KRT33B, PIGR, PRMT1, GNAI1, RPS27A, MAP1B, BLMH, FABP5, DDX1, PPIB, ERP29, AHNAK, CMBL, OGDH, PARP1, RPL13, DDX17, RPS3, PSMC5, H3C4, PSMA3, SRP14, KIF11, PHGDH, KRT3, NUCB1, CKB, EIF4B, LMAN1, KARS1, RCL1, FUS, YWHAG, TPM1, RTRAF, MVP, TKT, RAB8A, CCT2, GRWD1, TAGLN2, EIF3CL, ATP5F1A, CANX, TMPO, S100A14, HNRNPD, KRT24, MYH9, YBX3, LGALS1, SPINDOC, RBM17, RPL30, EXOSC2, SRSF6, DDB1, CASP14, TRIM28, SERPINB12, CLNS1A, SERBP1, DYNLRB1, EIF3I, HSPH1, SLC16A3, FMR1, CSTA, IMPDH2, PABPC4, DSP, KRT73, EIF4A1, KRT14, PSAT1, SET, RPL10A, PDHB, CAPZA1, GNAI2, S100A8, POTEE, WDR5, TPI1, CCT4, NONO, EXOSC4, FXR2, PSMC2, CAD, KRT78, HSPA5, EXOSC6, NPM1, NPEPPS, STK38L, DDX3X, GPC1, PURA, G3BP2, GID8, PRSS3, SDHB, KRT5, RPS28, PLEC, GLUD1, DYNC1H1, SELENBP1, KRT16, RCN2, HSPA1B, HAL, ILF2, HNRNPUL2, TPM4, NCCRP1, NUCLEOLIN, CAPZA2, CKAP4, CCT6A, CAPZB, ARPC2, PKP1, PRKAR1A, CAPRIN1, EIF3M, KLHL22, EMD, FLNB, XRCC5, SSRP1, PPM1B, BUB3, HNRNPDL, PEBP1, TRIM21, C1QBP, SPIN3, STOM, PFKFB2, RBM10, LARP1, SERPINA12, PRPF4, RPA1, MIF, HBA2, PKM, SF3B3, GSTP1, PSMD11, PSMC4, MRPS27, TGM1, FSCN1, CHERP, HSPB1, SRSF10, GDI2, ATL3, TUBA4A, KRT12, HNRNPA3, FLNA, PSMD5, PDIA3, PGK1, CS, USP15, TCP1, HTATSF1, EEF1D, OBI1, TUBA1C, EPRS1, RUVBL2, RPS19, RAB14, SF3B1, ATP5F1D, SPTBN1, SF3A1, PSMB2, COLGALT1, YWHAZ, PSMC3, PRPF19, EIF4E, COPRS, TPM2, SRSF7, PSMD2, SSB, LGALS3, PCBP1, CDSN, DHX30, SNRPB2, PIP, PSMA4, YBX1, RPS18, XRN2, PRDX6, SMU1, CORO1C, YWHAH, ACTG1, KRT8, KRT86, RPS15A, KRT32, HNRNPC, SCGB1D2, MOB2, KRT23, MATR3, PPM1A, RPN1, LIMA1, ITGB1, EPPK1, CCAR2, HSP90AA1, GSN, RCC1, ANXA1, NUDT21, HNRNPM, KRT75, PURB, KRT36, DHX15, PSAP, RBBP7, PRKDC, TRA2A, EIF3B, RAN, HSD17B10, PSMD6, KRT82, SLC3A2, ALOX12B, GPI, ATP5F1B, NME1-NME2, RAB7A, MCM3, PTBP1, GFAP, SRP9, PPIA, KRT4, DDX39A, MYO1C, PSMA5, KPRP, HSP90B1, WARS1, RPL4, LACTB, HNRNPH2, MT-CO2, KRT71, SPIN1, KRT17, SERPINH1, ATP5MG, ZYX, KRT31, TFRC, TUBB4B, RPS16, RPS4X, LYZ, SLC25A5, KRT27, RBBP4, EIF2S3, AIMP1, RPL23, FLG2, RAB5C, SNRPE, LMNB1, HNRNPU, PRPS1, TAF15, HSPE1, RPL12, ELAVL1, PRDX4, PRPSAP1, KRT80, CCT7, GRSF1, PRDX2, PTS, HNRNPA1, DMKN, DLST, MAP3K7, ACTN1, PRPS2, HNRNPF, PFN2, PSMD12, GGCT, G3BP1, PRSS1, DAP3, EEF1G, RPS5, RPLP2, PCBP2, PRMT5, HDAC2, DYNC1I2, ACTR3, YPEL5, MRPL39, YWHAQ, DARS1, RPS3A, APEX1, ACAP2, ARCN1, DDOST, HRNR, SNRPD3, KPNA2, PSMB3, ANKFY1, DPP7, HNRNPR, CALML3, PPP1CA, TUBA1A, FLG, ROCK1, CFL2, DCTN2, CLTC, MRPS28, SF3A3, EZR, SUPT16H, ANXA2, FXR1, PSMD4, PSMA7, TPM3, PNP, HMGB1, TAB3, WDR1, DBT, RACK1, EEF1B2, MSN, IPO8, PSPC1, WDR26, AMY1A, RPS20, ARPC1B, SPTAN1, HSP90AB1, PSMC1, SF3B2, ACTR1A, HSPA4, DCD, CPSF6, ALDOA, SF3A2, HSPA8, EEF1A2, PSMA2, HNRNPA0, TRA2B, OTUD4, AZGP1, RPSA, S100A9, HSPD1, EIF2S1, PCMT1, ANXA5, QKI, CALML5, GAPDH, ACTC1, HDAC1, DDX5, SLC25A6, PSMD3, ARG1, EFTUD2, TUBB, CST6, PSMD1, CAT, UPF1, PDCD6, LCN1, MCM7, ILF3, EIF3E, KRT6A, RBMX, CPA4, CALR, MRPS23, PSMA1, SRSF1, PAIP1, KPNB1, HBB, PRPF31, PRKACA, CCT3, CST1, MYH7, CAP1, PDHA1, LMNA, IVNS1ABP, HNRNPL, KRT10, CFL1, HNRNPAB, DLAT, JUP, SSBP1, RPS13, POLR1C, GOLGA3, HNRNPK, PPP2CB, CTTN, EIF3G, RUVBL1, RPLP0, ECM1, KRT6B, ERH, EHD2, TUBB2A, PPP1CB, CD55, KRT13, APOD, XRCC1, RCN1, LAMP2, ENO1, PAAF1, GNAI3, MYL6, HNRNPH1, WDR77, SFPQ, DLD, LRPPRC, HNRNPH3, RFC3, ZC3HAV1, LTF, ACTR2, CALM2, DHX9, KRT18, S100A7, ZG16B, PHF5A, MRPL38, GSDMA, PLOD1, PSMD13, STOML2, TUBB6, KRT79, EIF3L
Column: 41598_2019_56981_MOESM1_ESM.xlsx-WCE-Gene
Caption: in APE1-FLAG co-immunoprecipitates from the above-mentioned whole-cell lysate and corresponding subcellular fractions (Supplementary Table **S1**)  Supplementary Table S1

Genes (96): TP53, ANPEP, STAT3, RNF4, MDM2, APP, TRAF2, HNRNPH1, CAPNS1, ELOC, TERF2IP, TERF1, XPOT, XRCC5, LIG1, THRAP3, TXN, PCNA, AICDA, HIF1A, SIRT1, DDB1, UBE2I, NUDT3, LGALS1, ASCL2, SRPK2, ARIH2, POLR3D, TFAP4, ANP32A, FEN1, TERF2, SUMO2, RAD9A, MYH9, PRPF19, POLB, RIC8A, PABPC1, NPM1, PSMG1, TCF21, RAD1, HSPA1B, HOXC9, HUS1, TCP1, KIF11, MYO1C, HMGB2, SUMO1, HDAC1, HDAC2, HSPA1A, SET, WDR77, HNRNPL, KRT8, PRKDC, MSN, PRDX6, SFPQ, RPSA, MUTYH, NAE1, ESR1, HMGA2, SPHK2, HNRNPUL1, OGG1, TDG, SNRPD1, YBX1, ACTN1, BASP1, CDKN1A, CCDC124, RPA1, GZMK, XRCC6, GZMA, CSNK2A1, MPG, SRPK1, RPL14, RPL3, EP300, UBC, NME1, TXNRD1, CDK5, HMGA1, HNRNPK, XRCC1, TWF2
Column: 41598_2019_56981_MOESM3_ESM.docx-0-APE1_Interacting_Protein
Caption: (directly or indirectly) with APE1 was already ascertained by different experimental approaches (Supplementary Table **S3**)  Supplementary Table S3

Genes (10): UBE2D1, UBE2M, PTP4A3, TPX2, KDM1A, RBX1, NUAK1, DDB1, OTUD5, PRMT1
Column: 41598_2019_56981_MOESM8_ESM.xlsx-Master_Regulators-ID; 41598_2019_56981_MOESM8_ESM.xlsx-Master_Regulators-Gene_symbol
Caption: of its functions. The resulting top 10 master regulators are provided in Supplementary Table **S8**  Supplementary Table S8

Paper: PMC6949240
